Paper: PMC5603726
Source: Rummagene, which extracts columns of genes from supplementary tables. Genes are given as human symbols even where the study used another organism, and not in the table's order.

Column: ncomms7473-s2.xls-human_DCM-Controls-Supplementary_Dataset_Unique_genes_differentially_expressed_between_DCM-diagnosed_patients_hDCM_and_healthy_controls
Caption: Supplementary Data 1The supplementary dataset shows 2435 genes differentially expressed between heart samples of dilated cardiomyopathy-diagnosed patients (who had undergone heart transplant; hDCM) and healthy control patients, as well as 649 genes differentially expressed from heart samples of Bmi1f/f;aMHCTM-Cretg/+ and controls mice (17 weeks postinduction; mDCM)
Genes (2201): TAL1 FOXN2 PIK3C2B ACO2 DNAJB14 STAM NLRC5 RIGI LIN9 ZNF841 SLC25A39 ADAM22 PLCG2 MLH1 NKTR BTNL9 RGMA CDH19 PXDN TASOR CAVIN2 BTN3A1 PTPN12 ARHGEF4 HSD17B11 FREM1 HDHD3 EMCN NIPAL2 LZTS1 NOL4L ADGRF5 PALM2AKAP2 NDUFB9 MAF PRKAR1B SLIT2 LAMTOR2 STUM DUSP15 SDCBP ACOT8 PLEKHO2 TRAM2 SMAD3 GBP4 MYO16 RNF144A ATP7B GASK1B CISD1 FIBP ATAD2B CDH24 ADGRB2 HOGA1 ATP2B1 RNF5 PRKACB PGGHG LASP1 PXN RASIP1 GALNT7 CD9 FAM241B TNFAIP6 PCDH17 NBPF1 CNOT12 KCNS3 CIDEB RHBDF2 BAZ2A LUC7L3 PKP2 RNF112 SLN YIF1A PHF8 RARG SPATA6 FAM107A ZNF761 KAZN DDX49 PGAM1 GAS1 ACVRL1 GATA2 BEND7 CFAP44 PRMT7 GET3 SH3BP4 LIMK2 COPE DTNA EPM2A NUMB FARSB LCNL1 OAS1 CCL15 MYG1 ZNF652 RAMP1 NHP2 ELOVL2 ZNF467 WEE1 NFYA MRPL37 AP2S1 BBLN EBF2 NDEL1 TGFBR2 FCHSD1 MORC3 TNFRSF12A TRIM38 AFDN GOT2 DCBLD1 ESAM PRKAA1 NPR1 INTS6L COPS4 SYBU SLC16A14 FXYD6 CYTH1 EVI2B CARD10 MAML2 ELF4 SDF2L1 MTSS1 SNX33 CCDC88C SDE2 NUBPL MYL2 ACTG2 CPT1B NDUFV1 FHIT B4GALT1 SHROOM1 TACO1 UBE2J1 ATF2 SPEN PIK3C2A SLC10A7 RGPD6 USE1 MED25 SHROOM4 CDC42EP1 MAN1A1 IGSF3 FAM76B HSPA12B IGFBP2 SCD DFFB OLFML1 REX1BD PDLIM1 VEGFD ENPP2 GSAP NRK TUBB4B GNG11 MRPL40 EEFSEC XRN1 SMAD7 THTPA AIFM2 TRIM56 MT-CYB CDC25B AQP10 RTN3 PDGFRB DIPK2B C5orf46 NCOA7 CSGALNACT2 SLC25A43 CENATAC NBPF12 C16orf89 METTL22 TTC31 PKM COPZ2 AKAP9 ARHGAP29 FAM184B PGM2 C6 MTCH2 ITGAX CAMSAP2 DOCK9 CTSO TCIM NR3C1 ZNF300 WFS1 RIPK1 TSPAN2 MERTK FAHD2B OPLAH IFT43 PSENEN MYSM1 DCUN1D3 STYXL1 RUVBL1 CIITA MAML1 TENT4B IFFO2 UBTD2 STK17A TBC1D9 CTNND2 KLF7 SUN1 MYCT1 IGDCC4 ALAS1 EXOG PGRMC1 PGAP1 HSPBP1 FRMD4A ST6GALNAC4 CDC14A ARHGAP32 PDZD11 AFTPH TM6SF1 CAPN5 ZFP28 C1orf115 TMPO LPAR6 NBPF11 TIMM17A KMT2E SMIM3 MT-CO3 BHLHE40 MT-ND4 PDE7B CCDC183 TRARG1 PLEKHO1 AGAP6 GPIHBP1 RNF150 PHPT1 PLEKHB1 CDC42SE1 GUCY1A2 NDRG1 ATRNL1 CRELD1 THBD RASA2 MICALL1 MECR NR0B2 PTBP3 STON1 TRAP1 TMEM131L ANO1 PSMD4 ZNF160 ELMO1 CUEDC2 GFAP BOP1 ABCA10 HMCN1 RECK IRAK4 TMEM204 RRAS2 KDM6B PITPNM2 JOSD1 SNAP29 CENPA KIF9 DPCD PRKAA2 RAPGEF5 DNAJC15 DIP2A SLC15A3 ERICH5 FGGY UQCC5 ZNHIT2 ALKAL2 KIF1A PCED1A MSC GULP1 NELFE ITGB3 CHID1 MTMR12 SYNPO2 FAT4 CYP2J2 S1PR1 FKBP11 PSMC5 P3H2 MYC SNAI2 KCNA4 TFPT POLD4 HYPK NOTCH3 ARGLU1 COBLL1 EIF3K SMYD2 ADCYAP1R1 CTNNBL1 ARHGAP27 NTMT1 CDC25A TSTD1 AMOT CCDC180 GIMAP1 CHCHD5 ZNF423 VASH1 C17orf58 NOTCH4 VIPR2 PODXL2 AGAP2 FRMD8 PAN3 TAGLN2 ANKRD1 MT1E CHEK2 STOML1 NDUFB11 PRKD2 ZNF331 ANKRD36 ABAT MICU3 DMC1 NRAS KLF2 MAFF LRRC8B ENDOG PCK1 TRIM27 TACC1 TARS2 RAB33B PPP1R11 CMPK2 CCDC152 TTLL3 TIMM50 PLXNC1 EP400 NUDT22 ALDH1A2 ANKRD10 RAB27A DHRS9 HMGB3 ASMTL RALGAPA2 USP36 MEX3B PHB1 SDSL GLCE VSIG10 BTBD3 KCTD10 AIF1L QTRT1 MCCC1 TNNT3 ENPEP ARHGEF7 SRA1 HSD17B10 EXOSC7 CHRM2 DICER1 NYNRIN CYP11A1 CLIC2 ADSL NPIPB3 SCAF1 TRMT10C SYNPO2L CYB5R1 NDUFA3 MN1 SMAGP DLK2 MBD6 SP1 ATP1B3 CARD8 UBA6 ST6GALNAC1 TSPAN15 RAP1B KHDC4 MAP3K8 DIRAS3 NDUFAF8 DACH1 PLXND1 PBX2 RDH10 PDGFD MGLL JARID2 PHF2 STARD8 FARS2 WIPI1 MAP3K12 TESK2 ID2 TLNRD1 FNDC3A NPR3 ERCC2 SCN4B ANXA1 ITGA6 ZNF584 SLC39A3 ARL6IP1 CCDC141 SEMA3F NBPF10 ADCY7 CA3 COLQ VANGL2 CEPT1 FPGS C5orf24 ITIH5 IP6K2 AIMP2 B2M FMO2 KLF8 ZDBF2 DISC1 CLMN MIEF2 P3H3 OR51E1 ITM2A DNAH1 GUF1 CSPP1 KDR LRRK2 ECHDC3 CLPP ZFP36L1 SPTLC3 PLCB1 VPS45 KATNBL1 TTC13 RAPSN EML1 ATXN2L DENND11 ARL6IP6 GIMAP7 MX1 SMCHD1 DGKE COL15A1 PPIL1 RAB37 COL12A1 PNN EFNA5 SKI CPT2 PCDHGA2 ANKRD36B KIRREL1 NCK1 CDC42SE2 MORN2 REEP3 TMED1 ACOT2 ADD3 GMFB MAL2 RBMS3 IFIT3 CFL2 COL5A3 ST3GAL5 FLT4 MIB1 CEP78 PNP ABCB1 NHERF2 CPVL VSTM2L SNTB1 SAMM50 DCBLD2 TPI1 DEPTOR HHEX AKAP17A LCMT1 ATXN10 BECN1 NCALD PTBP1 FRYL IL1R1 TNKS2 EIF4EBP3 RNF144B MCC HLA-DRA EMP1 MPG ARL13B IRF9 CX3CL1 DOCK1 ZMAT1 KIFAP3 TMEM44 PPP1R1B COX6B1 PSMD14 DPYD PGM1 NDNF POSTN TP53I13 SEMA6A AFAP1 ALPK1 DMTF1 FMNL2 TMTC2 LBR ARMCX4 KAZALD1 BCORL1 BABAM2 TTC14 DNHD1 CPEB2 DAB2 TCF21 EIF2B3 MEDAG ARHGAP25 LHFPL6 VPS13B EHHADH BCL6B PRRC2C VAV3 SLC1A1 CBL SLC39A4 CPAMD8 SLFN5 ALKBH7 MALT1 UBE2S MT-ND2 SOAT1 CNTLN PCCA GFPT2 CFAP61 AQP3 GPS1 FZD4 TIMM10 PDE2A IFI16 DYRK1B CTTNBP2NL SLC66A3 FAM43A TSFM SASH1 TCHP SAMD9 EDARADD TMEM87B ZNF83 ZNF385A CREB1 RREB1 TNFSF10 NAA16 TNNC1 PNISR ESR1 RRP12 PCYT2 PPP2R1A ADSS2 SIPA1 ADAR DCXR CDK17 IL18BP H4C8 FZD6 GOLM1 EEPD1 RIPOR3 SPRED2 STOML2 TSPAN14 LGALS12 SLMAP CRISPLD2 CASQ1 SRPK3 CDKN2A GNAQ RP2 EDEM1 CCT4 THRSP CLDN15 ZDHHC11B DUSP7 FAS PLAGL1 MYLIP SERTAD4 PSMC3 PRKCH PPM1H PRP4K AHSA1 PKN3 ZNF141 TM4SF18 DDX39B MOSPD2 COMMD1 FAM135A CORO2B THAP12 AHR SMAD6 ERO1A C12orf57 LAPTM4B LAMA3 HOXB3 MECOM KIF13A RFX3 CSRP3 SLC16A5 CETN2 CTF1 XAB2 PTN RNF145 HCCS JAM2 ABL1 TFPI ADORA2A GBP2 ATP11C UNC5B NUDC SPAST EPHA2 ICAM1 STOM ANO2 APEH PTPN13 SIAH1 BCL2L2-PABPN1 RBM6 C1RL LYST PODXL ZC3HAV1 CA14 COMP ZNF577 CCDC88A FLOT1 TDRP HP DHRS7B SOS1 PRPF38B PPP1R7 HEY1 SH3PXD2B NFE2L3 COL6A3 CTU2 RET PTPRG LRCH2 CEP192 TCAP RUFY2 CLEC14A CASP7 TAF1C SLC14A1 ADGRG1 SLCO4A1 ADARB1 BAZ2B CHSY1 KCTD15 TWF1 XPO4 DNM3 AAMP TECPR1 OTUD4 PTRH1 TC2N CASP4 HSPA2 CDK19 MT-ATP6 LHFPL2 TNFRSF11B TRIL IL6R PTGR1 PICK1 GAMT ADCY1 SFXN3 ARRDC3 RNF125 BAIAP3 ECM2 CTNNAL1 TNFRSF1B MAOA TNFRSF25 EEF1D MGAT4A TIE1 THSD7A BEX2 S100PBP ASCC1 CCDC68 PARP9 GIMAP2 PSMD8 NR4A2 CRYM ELK3 CYB5D1 MT-ND4L ST6GALNAC3 NEURL1B FGD5 ALPL OGFOD3 RIF1 CD2AP LNX1 SOX13 LRPAP1 ADAMTS5 PIEZO1 SMAD5 LEP MSANTD2 RUNDC3B RIPK3 CYRIA LPAR1 ITSN2 IRF1 BCOR ECHDC1 CYFIP2 SGIP1 NOSTRIN HGSNAT ARMC6 LRP11 KLHL41 GRB10 MIDEAS F8 TRIM5 LRP6 TM4SF1 CDC37L1 EDN1 LIMA1 AAMDC ITPR3 ACTR8 FGFR3 S1PR3 LYZ HK1 EPHB4 CTDSPL2 B3GNT5 UFSP2 MAOB EGFR NEB GABRA4 CLU GSTO1 GNAI1 TSHZ3 MRPL53 WDR83OS TPD52L1 NDUFA13 VSNL1 ZBTB21 RAP2B LYSMD2 LONP1 RAB11FIP1 PCDHGC3 RUFY3 NID2 PIGA BTN2A2 CD302 NPHP3 RFLNB FGFR1OP2 IDH3G PRORP ARHGEF10 ZFPM1 APCDD1 CCNT2 RAPGEF3 PREX1 YES1 CDK6 SGK1 ADAMTS15 TMEM176B NSMCE1 CREBZF ADGRA2 MCRIP2 SEMA3G AKAP6 TRIO PGAP4 RASD2 TSPAN5 ZC3H11A ID3 CYP1B1 COL4A3 APOL3 CPNE8 MAP3K2 MASP1 NR2F2 PSMB3 WSB1 GOLM2 PLK3 EPSTI1 PRKX FBXW5 CYP4X1 SKIL SGPL1 VIPR1 PREX2 JMJD1C ATP8B1 PLPP3 HYAL2 TRIM52 ATP1A2 NT5C CCT3 ACAP2 CYGB MYOM1 GATAD1 ALDH6A1 ETFDH TXNRD2 LSMEM1 CEP85L IL15RA DOK7 MBTD1 EIF6 SHB CLK1 ERG GIPC3 LATS1 CPSF3 CHRD CERS6 NPPA SOX17 HLX SOD3 CARHSP1 KAT6B KMT2C VEGFC CXCL12 KIAA1671 NBPF20 CDKN1C MPV17L2 PCGF2 NDUFA11 FAM111A LDB2 AKIRIN2 SVOP MYL9 ABCA6 FUT1 ANGEL2 GCA CNST SLC39A10 ZNF75D SYN1 TRIM25 EPAS1 RHCG AKT3 CLDN11 ABCG1 TPGS1 RASL10A TEP1 CBFA2T3 SLC25A23 ISM1 CCNA2 MUC3A ATP6V1E1 HSPB2 GPATCH8 EMC10 LUM NMI ADCY4 RNASEK GPA33 SP140L BAZ1A MYPN LRRK1 PID1 BCKDK CYFIP1 STUB1 DYNLRB1 CNTRL CNTNAP1 DNAJC30 CTBP2 IGSF5 WT1 DTX4 GPR17 GRIN3A GAS2L1 ATP6V1H FCHO2 PTAR1 SBF2 ANXA6 FBN1 DRG1 TIMM17B SCN2B MED23 BCL3 PDS5B CFAP97 TOGARAM2 CLEC1A PNPLA4 NUMBL EPB41L3 DCTN1 MRPL55 GDPD3 PELI1 HINT2 BABAM1 AIFM1 YTHDC2 MANSC1 LYN CIDEA SNTB2 RAI14 THSD1 TRIM4 TMEM243 LMBR1L FNBP1L STX16 COL6A6 OST4 THBS2 MMRN2 TET2 TSSC4 ABHD13 TNFAIP2 ABRACL AZGP1 ANOS1 CSF3R GPR4 CRIP3 CCDC85B IPMK SCML1 ATP10D TMC7 RNF44 PHACTR2 LRRC58 GCDH SLC71A2 FSTL3 NTPCR ZBTB34 SHANK3 MRPS28 TUBB6 BTBD19 TYRP1 NCOA3 CAPZA1 FGD4 DOCK4 CDR2 BCKDHA NICN1 TBC1D8B HSPA1B SLC2A3 CCDC191 CCL2 MON2 TMX1 HSPA4 BLVRA GFRA1 SLC30A7 MFSD6 GIMAP4 KAT6A CIB1 BAALC CALCRL NSDHL FMNL3 ARHGEF25 ZNF107 GLIS3 TIAM1 VGLL2 PNPLA2 PHACTR4 AKAP12 PPP3CA PILRB ZNF251 DPYSL4 CNN1 NFKBIA SLC12A2 TBC1D32 SF3B5 RBP4 DNPH1 ZDHHC17 SIL1 TDRD10 MYOZ1 PAXBP1 FAM47E TUBG1 FGL2 N4BP2 PAPSS2 STK17B PLS3 LRRC23 RNPC3 LAMTOR4 TMEM176A RRM1 RNF152 PDCL TARBP1 BMP4 CHAC1 TRIM55 C4A ITPKB MCF2L PRKD3 DLC1 FAH HVCN1 DMPK ZFP36 MTMR11 PSMB7 IL17RD MSX1 MMP19 FNBP4 ABCA9 CALHM5 CMC4 CKB VPS13C NECAP2 KIF26A MRPS16 GUCY1B1 BEX1 NEK3 APOA1 DKK3 SEL1L3 STX8 CMTM6 TLR5 PCDH1 ROGDI ARL3 COPRS CD40 ICOSLG DIO2 MTLN PDLIM3 ETFA AP1G2 SNCA MRPL24 SCHIP1 WLS PTPRB EDEM3 LENG1 THBS1 DDX60L MDFI LGALS3BP RSAD2 DDX28 PSMC1 SERPINB9 SEMA4C TLR4 NAXE APBB2 TRIM22 ALDH9A1 CSTPP1 MAP4K5 KCNE4 SYT15 FHL1 HID1 MEX3C S100A2 HMGA1 FES C4B MARCKS DDIT4 NEDD4 ST8SIA2 DUSP6 CIMAP1B MYO9A SHE ARAF OAS3 STON2 PLIN1 ATG16L2 MT-ND3 UBE2H MICAL1 TRIM3 IFTAP FNDC1 RHOJ PTPRN2 TSKU MFSD8 HYCC1 PLCG1 HEYL WDR31 ZFP57 ANKRD34C TNFRSF10D IFIH1 PIAS3 ZNRD2 SORD ABHD3 FBXO40 TCF3 PRMT1 EGR3 VDAC3 RALGDS POLD2 MTIF2 ADRM1 ECT2L ALDOA MSRB2 ACADS RPS26 CEP164 GNG2 KCNJ4 FRMD5 PLOD2 BTN3A3 PDGFRA SREK1 PLSCR4 CYBRD1 TAMALIN CIDEC PTGER4 MALSU1 LIN7B STAT2 DDAH1 COL21A1 COL27A1 PCCB RPL26L1 C2CD4C SYNGAP1 UTP4 MX2 SHPRH FRMD6 BDP1 SLFN13 PRKN CPD SENP7 S100A9 CELF6 RNF115 CMIP OGN MT-ND5 BMP1 BMP6 SORT1 SEC14L1 C10orf71 ZFTA CCL11 ACE2 SHFL EML4 HGF ZNF514 KIF17 SHC4 SOX7 UPF3A CPEB3 ZNF264 LIFR MMP23B GIMAP6 SLC25A20 IGFBP6 PRKCZ VIT PCDH12 SLC23A2 MED16 EBF3 SCAND1 CYSLTR2 HAGH TRAPPC5 CNRIP1 GCAT NOS3 PABIR2 CHCHD3 CMTM3 C1QB SP110 KDM5A ZCCHC8 ARHGAP6 APAF1 KIAA1217 ETS1 LCAT N4BP2L1 RAPGEFL1 FLT1 ANKRD12 PCGF3 DLL4 UTRN RPS6KA3 IFIT2 EDNRB ELF1 GBP1 WDFY1 LDHD NEDD9 ARID4B SRGAP2 WDR27 PARK7 PLXNA2 CHMP2A IKBKB MT-ND1 MYO1B FAM171A1 CPLANE2 MSL1 TPM4 RGS16 LAD1 ATP6V0D1 NCAPH2 NDUFB7 NFAT5 RETSAT FGF2 RASL11B TRAPPC9 UBXN6 NOSIP LSP1 ZNF366 SUGT1 DCAF6 APLNR TNFRSF21 SEC61G ITPR2 MIIP CREB3L2 FAM180A METTL26 SLC67A1 TMLHE ALDH1A3 TEK HDAC7 H2AC19 ELK4 AVIL MAN2A1 SLC25A24 SNRK AK3 KIAA0040 NBPF9 CEP135 LLPH ATP6V1C2 PAN2 RESF1 MCTS1 DNTTIP1 TIMP2 SSR4 PRDM1 KLF4 PWWP3B GJA4 MALL ATL3 SUCLG2 RNF213 ROBO1 TUFM ARHGAP19 ZNF428 GNAI3 APLN RC3H1 SPINT2 PRRG3 CMTM8 TAP1 SLC6A1 RENBP GSG1L ALDH4A1 ASB18 NRTN TMEM250 CHMP6 DENND3 USP5 CXCL14 LYPLAL1 KCNA5 ZNF783 SCARA5 ACCS SLC33A2 TMEM256 PTPN20 WDR11 OSMR DRAP1 AKAP11 ZNF785 ADPRHL1 DENND2A KCTD12 CRLF3 PSMD1 SKP1 CRADD NMRAL1 MAMDC2 EPN1 RASD1 PEAR1 HMCN2 NETO2 CSRNP1 CYB561 GLRX BRWD3 USHBP1 B9D1 AGPAT4 KBTBD4 MLKL GALNT4 TRERF1 DRAM1 REEP6 XIRP2 CACHD1 RARRES2 RAB11FIP2 PACSIN3 EBF4 DLL1 KSR1 ITPRIPL2 IQGAP1 PUF60 SPATA13 FARSA DPM3 MRPL2 RABGAP1L IRX6 TNFRSF14 CEMIP2 UBL5 PTPN5 ENC1 DDR2 GRN EPS8 VGLL3 DCHS1 FAM124B SGCD RAPH1 SNAP47 MTCL2 NXPH4 PHLDA3 GRK5 PCSK5 TRAPPC6A EIF3C ZNF618 BMERB1 CDC50A GIMAP8 ITGA1 GNA13 CHCHD2 ANXA3 SFXN4 GFUS NAB1 NDUFS8 ZNF292 KCNE3 UNC45B LMOD2 ADGRL4 UVSSA NEGR1 BTAF1 TBX3 PCDH7 MGST3 ADAMTS9 CD151 EBP SPRY1 SHROOM3 SCD5 CTNNA3 RAPGEF1 SPRED1 CFAP68 STK10 ETV1 CXCL9 FMNL1 CTNND1 PC PSMA5 CD83 TNFAIP3 RNH1 RSRP1 TMOD2 ATIC TCF7L2 NOP14 PSMB6 COL24A1 FAM193B PAF1 IL4R ZNF844 VEGFA ZNF532 ACSL5 PPP1R9B SLC4A7 GBP3 MLIP ARHGEF9 EXOSC4 MYD88 BOD1L1 CSAD SRSF11 ALDH1B1 C1QA PPDPF MYO10 MOV10 SMS ECHS1 TMEM160 LDLR MAEL ETFB CCN5 TNS2 ERRFI1 FAM107B ZFP36L2 CTDSP2 CYTH3 MDM4 NRARP SLCO2B1 REV3L FAM89A SOD1 EGFLAM FST CEMP1 HEPH GPD2 MCTP1 DYNLT5 STAT6 RGCC SEC24D HJV RAB15 CARD16 DOHH ARL5B ARHGEF1 RB1 AFG3L2 LOXL3 SH2D3C GCNT1 AGTR1 SEMA5A LAMB1 LMO2 KLHDC4 GMPR NEIL2 ARHGAP21 SMC5 DGKG POGLUT3 BICC1 IFNAR2 MAP4K2 DDX54 KCNJ5 PRPF39 CALHM2 CXCL2 CHPF UBL7 AHCYL2 LENG8 PIKFYVE COL23A1 NLRP1 UBA7 MIER1 XPR1 ODF2L MRPL57 PHLPP2 MRNIP TNNI3 ARHGEF15 DNLZ XIRP1 HSPB1 PPP1R18 KRAS TMEM63A RAB17 PIGT TRIM34 ADAMTSL3 EBNA1BP2 PIK3R3 CCDC85A EGLN3 CDK13 CCM2L ZFC3H1 ZNF217 GIMAP5 CCDC14 FH ISOC2 RTN4IP1 CCNG2 IPO4 ITGB1BP2 LYSMD3 JCAD ANKRD29 PACS1 ISG20 F11R ENAM MYL12A NFKBIZ TUBA4A LONRF3 CAMK2N1 CDH23 TRPS1 NT5E TNNI1 SLC16A12 COBL OTUD3 EP300 FXYD1 MYO1E ITPR1 LEPR CFI BCHE EPB41L1 ALDH1L1 CASP1 RIMKLA XAF1 AURKAIP1 RIMKLB TMEM147 LCN10 PPARGC1B NEMP1 ADAMTS4 RCAN2 ROMO1 PHYH TST ZNF609 RBMS2 HSPB6 PNKD UQCRC1 CTSD GIPC2 TSPAN13 HBB IFI27L2 PRMT5 CHD1 ASAP2 IGSF10 UQCRFS1 LRRC32 TRNP1 OAS2 LSMEM2 GLRB POLR2E POLR2L RFTN2 TMEM74B CDH5 ACY1 S1PR2 STX3 EFHC1 KIT AMY2B JAK2 CNN3 MME DAPK3 EHD2 EFNB2 RNF181 STC1 ALDOC RUVBL2 FGFRL1 PLAUR PFKP GRPEL2 TSPO STAT4 KDM7A ZBTB46 TGFBR1 DDX55 RFTN1 CLK4 LCP2 ENTPD1 MAP1LC3A F2RL3 CLEC2D IFT22 MPZL1 MRPL54 GADD45GIP1 HIC1 IL33 FAM199X KCNJ3 PRKD1 PGM2L1 UQCC3 ZNF347 ROBO4 DOCK6 TBC1D2B CDK2 AFAP1L2 RPP25L PLSCR1 PACRG BCL10 DZIP1 ATP1B4 CADPS2 EML2 CES4A CFAP263 DCPS RERG KLF6 POLR1E TMOD3 TCF4 TIA1 TMEM182 MAGED1 APOLD1 LIN7C MED13L CACNB3 MTUS2 STIM2 WARS1 USP18 ANGPTL4 CNOT6L PLA2G2A MYO15B PDGFB SGCA GARRE1 ASAP1 TTYH3 DIPK2A PPP2R3A GPAA1 ANKDD1A LHPP PLEKHG1 CARD6 CYP4V2 TSPAN7 TMEM120A OAF MAMLD1 IL13RA1 ANAPC13 ETS2 THOC2 MYO6 NBPF15 RGS5 RPL21 FUT8 CYP4F12 INPP5D S100A8 ADPGK DENND4C SPRY4 PLAAT3 TRAPPC2L MFNG AKNA GRIA3 PSMB1 STEAP4 MTRES1 PLAU PRICKLE4 MLLT11 SRGN MST1R ARID4A KLHL5 ZNF236 SPMIP6 CCDC8 COL4A4 ATP6V1D ACAA2 DLK1 RALGAPA1 CDON SAMD9L COL16A1 TALDO1 USP54 LEMD3 NAA38 CD34 ECSCR TNFRSF10B CCNL1 NBEAL2 LAGE3 RBM42 FAM171B RNF138 SLC19A1 ZNF625 SEC24A PCF11 ACKR1 NTN1 ATXN7 COX15 NTRK1 MT-CO1 TRAPPC1 AQP1 NOC4L HSD17B14 CLTB KITLG PNMA8A SH3BGR ATP1B2 VTN NDUFAF4 SCARF1 EPHA3 SWAP70 DTX3L IRAK3 RBM25 APOB ZNF622 SH3BGRL LRCH1 KHNYN NFASC ALS2CL RASSF1 LPCAT2 TECR PLEKHG2 JAG2 CUTA CCT7 SKAP2 MCAT JDP2 ADA HACL2 PDE8A SLC19A3 TMEM165 NT5C1A SLC5A3 STARD9 CYP46A1 IFI44L ARHGAP1 MEOX2 SLFN11 EPB41L2 CUX1 DDX17 ARHGAP18 SPOPL MRPL28 HMGN5 NPPB NRBP2 EEF1A2 LAMB2 MIF UCHL1 GSS APLP1 PRRT2 P2RY14 KIFBP EIF2AK2 EEF1AKMT3 MICOS13 TBL3 GXYLT1 SS18L1 KL DCK LRRC8C HLA-B NKIRAS1 MGMT WDR90 ARPIN-AP3S2 DCLK1 GPRC5B MMP16 ZSWIM6 SHISA3 ABI3BP CDC42BPA PSMC4 VPS18 ADIPOQ RIC1 LUC7L LURAP1L ERLIN1 PRPF6 DNAJA4 FAR1 BMP5 BIRC3 EGFL8 SLC35A3 SH3BP2 SPECC1 NCAM2 BACC1 CASP2 HLA-C KLF3 IGIP FLI1 SGPP1 SFRP5 L3MBTL3 GSTM3 UACA DACT3 POLR3H DDX60 ZDHHC9 PARP14 CPNE2 NUDT1 CCDC124 ZNF273 MYADML2 UROD OXCT1 OGDHL VAT1L RAPGEF2 ITPRID2 NEURL2 RASGRF2 DHX32 CYYR1 SPR TMEM205 SETD5 CHD9 NES ADAMTSL5 CD300LG TRANK1 ERF JAG1 PDE5A ANTKMT RAD23A MT-CO2 NOTCH1 ACSM3 SRRM4 CASP10 SH3BGRL2 HLA-DQB1 CEACAM1 SCCPDH CHD3 PMM1 GYG2 TMEM170A TAGLN SPTLC2 OCLN ARRDC2 ABCA8 TPST1 MLYCD EIF3G PPP1R12A CD93 ARL15 HOMER3 SCN7A ACE RBM43 PLXDC1 PKD1L1 POU6F1 SSUH2 MAP2K5 CLEC2B BTN3A2 SCO1 TRAF5 IFI44 ABCC9 SLC25A1 SERPINE1 GABPA CA8 FAM91A1 SLC20A1 LIPE SNX16 ANKRD2 APOL1 CD109 SNCAIP SCN1B ADAM33 ANGEL1 RAB11B ENTPD2 VAC14 SLC35G2 DGKA ZCCHC2 CCDC82 SP3 ELOB HLA-A BLVRB WWTR1 SPRY2 LIPA NRN1 GSTP1 NHLRC1 B3GNT8 COLEC12 HNRNPU RAB8B SPOCK2 ARAP3 EBF1 CPN2 SMPX LY6G5B MAP3K1 MYO7B ACTA2 PLD2 GCH1 GLDN TRIB2 CAVIN4 PRDX5 ZNF333 SORBS2
